Paper: PMC4687702
Gene lists read by software from the paper's tables and supplementary files (Rummagene). Names were converted to human gene symbols, whatever the organism studied; row order is not kept.

Column: JCMM-19-2874-s014.xls-Sheet1-GeneSymbol
Caption: Table S8 The details of the down‐regulated mRNAs in MCF‐7 cell compared with that in MDA‐MB‐231 cell  Click here for additional data file
Genes (446): SDK1 SEMA4A OPA3 NPAS3 TMC4 ZNF160 CRACDL GSC TPD52L1 EPHA4 TCHH ANO9 AMZ1 NEBL LINGO3 PASK DCDC2 CLSTN2 FOXD1 SPMIP5 LYPD1 LDOC1 CLEC2D NUP210L SYNE4 KDF1 DMRTA1 KRTAP5-5 HEATR6 VAT1L CCDC7 ADAMTS19 LRATD1 H4C5 CDH1 NTN1 CELSR1 ARSD SCN8A WNK2 PAX9 REG4 KLHL9 ANK3 HS6ST3 ZIC5 DTNA GSE1 GATA3 LPAR2 ARHGAP44 EPHA1 SALL4 LHX2 TUBD1 LCA5L PCDHGB7 MAST4 FA2H PCDHA12 MEX3B ST8SIA4 DLG2 PKP1 TOB1 GFRA1 TLE4 RAD51C SERPINA5 HOXC13 TC2N DOK7 NOVA1 KALRN PTGFRN PRR15L PPM1E MUC1 MUC16 FGD4 NKD2 KCNK1 PPM1D PCDHGC3 TRIM62 OOEP LYPD3 TRIM37 ZNF597 AMOT CYB561 POTEE ISYNA1 ABTB3 SLC10A2 PCDHB8 TJP3 SLC9A2 LRATD2 ITGB6 MAP7 FUT9 S100P ATP9A CNNM1 PGR BCAS3 RET KCNMB3 ERBB3 GOLT1A AR OVOL1 N4BP3 HOXA7 SYNGR3 COBL TP53INP1 CHMP4C TRPS1 MED12L PLXNB1 SYT7 FAM178B HOXA5 MARVELD2 KCNG1 RLN2 CYP4F2 CDH18 NPY1R SULT2B1 CTNND2 CSTA TMPRSS2 MYEF2 ZG16B C1orf210 MANSC1 RIPPLY3 ATP2A3 ASCL1 EPPK1 PRPH KRTCAP3 ADAM32 CAPN9 SLITRK6 RAB25 LMX1B LAD1 POTEB PDE6B RBP7 FOCAD TFAP2A ACOT4 MDM2 ACSS3 LRRC10B RTN4RL1 CPNE4 P2RY14 C6orf141 SERPINA3 BMP5 ST6GALNAC2 SYTL2 MPZL3 P2RX2 CDK18 EGR3 CLDN3 SLC27A6 SBK1 CCDC85A IDH2 SCNN1B OLFM1 PCDHAC2 SMTNL2 CRLF1 RASEF TM7SF2 LLGL2 IGSF3 ABCB6 ESPN SETBP1 DEPTOR HOMEZ POF1B MSI1 GPATCH2 SULT1A4 APPBP2 CKMT1A PANX3 BCAS1 SLC2A10 PRSS8 CAMSAP3 PLCH1 BCL2L15 IGSF1 INPP4B TPTE ESRP1 RHOV FGFR2 SLC16A7 MBOAT1 SOX4 NPNT CACNG4 SLITRK1 KIF9 CBS GPR37L1 ATOSA CRIP1 SYT1 ROBO1 TFF3 SIDT1 CIART ZNF469 CRABP2 SYTL1 YBX2 GSTT1 DPYSL5 SLC39A6 CMYA5 SYK OBSL1 PDGFRL UPK3B SUSD4 FAM110C MYLIP CEACAM5 KCNK15 LRFN5 DCLK1 PTPN6 DENND2D ASRGL1 ZNF217 SYT10 TUBB8 FMO5 APOD ST14 KLLN ZMYM2 NR5A2 H2AC16 HS3ST3A1 SDK2 MIA2 RAB17 PADI2 EML1 TTC39A SACK1B PCDH7 GRIP1 PARD6B NR4A2 DOC2A HMCN1 TMEM150C GDPD3 CYP4F12 ELMO3 ZNF804B ACKR3 LINGO1 C2orf15 RAB39B RERG MSX2 ATMIN CDC42BPG ILDR1 NCAM2 MREG ICA1 SPATA17 IRX2 GALNT16 CCDC170 GRHL2 SLC27A3 SLC38A10 BOLA1 TMEM40 PCDHA6 PCDH10 NXNL2 CAPN13 RUNX1T1 ABCG1 NRCAM ID2 GPR143 HEY2 CA4 IGSF9 FMO4 BICDL1 OSR2 EEF1A2 LDHD CRIP2 ERC2 RASGEF1A SYTL5 QPRT SMOC2 GREB1 MACROD2 ELF3 SULF2 KCNK2 TMPRSS4 PIK3R3 MEIS1 FAAH ASCL2 CRABP1 CYP4F11 CASZ1 INHBB EPHA6 PLIN5 C11orf52 SPINT1 EMP2 HYKK CCDC121 KCNJ3 KCNJ8 UGT2B15 ALOX15 KCTD15 GRHL1 MMP16 RAB19 AGR2 CAMTA1 PCSK6 ERBB4 GPR27 GRTP1 CCN5 CXCL12 ZHX2 UPK2 MYB RPS6KA6 GNAS ESRP2 S100A14 DSCAM SHISA9 HOXA6 RUBCNL MGMT STC2 UBXN2B CCDC83 CISH TMEM26 IGDCC3 SLC8A1 ESR1 MARVELD3 EFNA4 CA8 RAB11FIP4 KLK6 ADCY5 TLE2 NELL2 ARHGAP8 ABAT FXYD3 EFR3B LHX9 LYPD6B SYT3 PLEKHB1 DRC12 PLA2G10 WWOX ARSG SCIMP BMP7 UGDH SOX2 IGFBP2 ACP3 SFMBT2 CDC50B POTED KLF1 FOXA1 SLC24A3 MEX3A TNFRSF10C TFF1 TPTE2 GNA14 PCDHA11 F11R C14orf132 PRLR SAMD15 METRNL SPTSSB RALGPS1 MYO1D DLX1 PCP4 MYO5C AIF1L ABCA12 TIPE3 ARHGAP36 CHST1 TBX2 TSSK1B PCDHGB4 PCDHB2 EVL STARD10 TDRD5 SLC7A8 HPDL TAFA5 FBXO16 CGREF1 PIH1D2 SLC22A17

Column: JCMM-19-2874-s015.xls-default-GeneSymbol
Caption: Table S9 The candidate mRNAs for the co‐expression network  Click here for additional data file
Genes (723): TUB DNAJB6 CAPN2 PRKACA DUSP19 FZD5 ST3GAL5 SPRY1 STXBP4 RBM39 KLHL5 APC DDX3X SYT1 CDKN1B PTPRB ODF2L MTSS1 ARRDC3 OTUD3 NPEPL1 SDCBP ZNF512B ALPK1 FAM234A CPD FGF1 PHF20 GJA1 PDK1 KLHL42 PMEPA1 MIER1 PLCXD3 VCL SIX4 SEC14L1 NAV1 CCND1 NABP1 CNOT4 SGTB NEDD4 FGF5 MIGA1 PLEKHH1 FBXO8 TET3 TRDMT1 PDE10A SH3GLB1 MOSPD1 KLHL28 ZFP3 NUP98 EIF2S2 BRPF3 EDIL3 HOXA10 DISC1 CHST1 PIK3CD PIM1 RNF150 CCDC80 SAR1A RPS6KB1 STX2 CHD5 SNTB2 TNFSF15 CAST CADM1 GPR63 ESRRG PIK3R1 PRPF40A LRP12 IREB2 ACTN1 NRP1 APPL1 EPHA7 MRE11 AP2B1 PPARD DNAJC6 NRAS MFSD6 FOXO3 ZDHHC3 STEAP2 TMTC1 PKIB CALU USP9X CORO1C CCNA2 ESRP1 NET1 FRMD6 SPATA2 PAM VIPR2 REPS2 RAP2C EIF5A2 ATMIN GCNT2 PLXNA4 DENND5A DGKE CCNYL1 STX16 GNAO1 HOXA3 CACNB4 CYB561 XYLT1 GRB10 ITGA2 ARPP19 WASF3 ADCY1 TBC1D9 SMAD3 MID2 ZDHHC5 EAF1 YAF2 YOD1 SYNCRIP STK33 BAZ2B ZNF608 TMTC2 ZNF652 TLE4 BLOC1S5 SEC22C POGZ CYP4V2 TDRKH PRLR SPTY2D1 USP6 PGM1 TMEM45B CYTH3 AVL9 MAN1C1 PDIA3 RUNX1 PCGF5 IL6R DNM3 RPS6KA3 CD2AP WNK3 NPAS2 OSBPL3 ADAM9 FUT9 DSEL MAFG ARRDC4 NOVA1 APPBP2 FOXN3 ANKRD29 MICAL2 LIF KLF12 DMXL1 SLC22A23 PLAG1 LMBR1 NFIX SLC24A3 ABAT VGLL3 KATNAL1 TBL1X PAN2 PCSK6 TRIM67 PATL1 ADGRL1 CHD6 RAB33B PRKAB2 MACC1 SORL1 AMOTL1 AKAP12 CCDC88A SIRPA NPHP3 ACSL4 TRAK1 NRP2 IGF1R PPM1E BAP1 GFPT1 SRPK2 CFL2 SCHIP1 TMCC1 APBA2 NWD2 VAT1L DIPK1A CALD1 ENC1 ABLIM3 MYO16 RRAS2 CFAP44 SEMA6D CRY2 LAMP2 KDR SS18L1 TFAP2C IRAK2 CHORDC1 ERC1 BPTF CEP68 EML1 GTF2H1 PPFIA2 FAM117B LONRF2 DYNLL2 TENM4 MAN1A1 SH3PXD2A RNF144B TENT5A CRIM1 PAFAH1B2 NAALADL2 CARF ADGRL2 VPS26C CTSC DPYSL5 PRICKLE2 ADAM19 CFAP45 WWC2 CYB561D1 ADGRA3 SLC35B4 SH3RF1 PDCD6IP SSH1 AKT3 ZCCHC24 SERTAD2 JCAD ZC3H12C NXPE3 ABHD5 TP53INP1 SP1 RECK TFAP2A RASAL2 HMGA2 AFF3 PCSK9 MYLIP PTCH1 IER3IP1 TGFA PGR IRX5 TNFAIP3 MDM4 DLG3 RIMS3 FMNL3 RIC1 CAP2 CXADR NT5DC3 RGS3 NTN4 ZC4H2 MYH10 ZNF594 HSPA2 MIA3 CDC42EP3 TRIP10 CLDN12 KLF4 RECQL5 YWHAB NR3C1 ADGRD1 WDR35 YAP1 FLI1 NUS1 PTPN3 RALGPS1 MYEF2 CCT6A AFG1L TBC1D22B ZKSCAN1 CLIP4 KIAA1549 FOXO1 RRAD TTC39C EXT1 ZBTB18 CDS1 IL6ST PRR16 CACNA1I CYBRD1 TGFBR2 CALM1 USP3 SLC16A9 KPNA2 PPP1R13B PCDH19 MEX3B CTNND2 STK40 RBMS3 NRXN1 UBN2 CCN1 ANK3 E2F2 KRAS ABCE1 GFRA1 SOX9 KIF21A POLR1F EIF4E3 AP1S2 NDC1 KSR2 TAFA5 ABCB7 LMTK1 GALNT1 RANBP10 SH3D19 STRIP2 SMC1A YPEL5 PKNOX1 CPSF6 N4BP3 IGFBP5 PDLIM5 SLC25A4 MYCN ACOX1 INTS6 CBX2 UBXN2B CORO2B ATAD2B ZIC4 TMED5 SH2B3 WDR20 GLCCI1 DDX52 DLX1 ZNF655 ELAPOR1 KLF9 SHCBP1 DESI1 PER2 ANKRD28 SLC6A6 PSIP1 BCAT1 RAB8B PITX2 LIMCH1 EPHX4 TPM3 DOCK4 CLCC1 VSX1 CDC14B KCNIP3 ZIC5 YPEL2 SSR1 SLC16A2 FOXP1 AGPS SIRAL1 TEAD1 SNX10 IKZF2 MAP3K20 SGCB PDGFC TOMM20 HIPK2 MACF1 AMMECR1 TXK CREB3L2 SLC6A14 NAMPT RHBDD1 FGFR1 MMP16 SH3KBP1 MAP3K13 MCF2L SSR3 IRS2 INTS6L IKBKB BCL2L11 SERPINE1 ATP1B1 PXDN MYCL SHROOM2 NBEA BCAP29 PTP4A2 CALCR ZNF793 MAP2 PPARGC1A G2E3 CLTC B3GLCT ATP2A2 ATXN10 PDE7B ARHGEF3 SLC38A1 SYT10 PCDH1 ELK3 BHLHE41 RHPN2 EGFR NR3C2 FAM13A TBX3 RBM20 CUL5 NPNT SLC16A7 SHANK2 CLASP2 MET TGFBR1 IGSF3 UNK EPB41L5 NAP1L1 LBR ELOVL7 TRIM33 LARGE1 BCDIN3D BMF MEIS1 ROBO1 LIFR OVOL1 NUDCD1 NSD1 RAB39B ERLIN1 MBTD1 DYRK2 TIMP3 LZTFL1 SERP1 LRATD2 NEDD4L ABL2 NFKBIZ TBL1XR1 SACK1H DCBLD2 METTL8 MATN2 ERMP1 CBX5 MMD MRAS PFDN4 INSR OLFM1 ABTB3 POU2F2 HS6ST3 STX11 PDK3 TCF7L1 MAP9 ANKRD13C TET2 ZCCHC14 ADGRF5 ARVCF CUX1 ZNF704 SYNPO2 MAPK14 HSPA13 EDA LHFPL6 MEST ZFHX3 ADAMTSL3 CAMTA1 RAB11FIP2 ATL3 GK5 GRHL2 TGFBR3 MRTFB AXL ENPP5 EVI2A PPM1H TTC9 ASB7 TET1 MIEF1 FAM114A1 IRF1 ARIH2 PIP4P2 ZNF629 USP28 TMEM200B COL12A1 TUSC3 CCDC93 ANTXR2 GLIS3 NUAK1 PLS3 SLC38A4 TNFRSF21 FAM120C HEG1 RNF145 ALCAM DPY19L4 SNAP25 GPC4 VASH2 SORCS1 DNMT3A BDNF SYNJ2BP CLDN2 JMJD6 TTC39A ZMYM2 CTSB ESR1 HM13 ADAMTS9 SLC1A2 SRPK1 PDE4D USF3 CCND2 MYO1D WWP1 IPO7 PARVA PID1 DENND5B CXCL12 ERBB4 E2F3 VDAC1 PTAR1 FAM234B PARD6B MAP1B ANTXR1 HNRNPU RAB4A NEBL ADNP ZEB2 F3 NTN1 PAQR3 REV3L MDGA1 LAMC1 FYRD1 DIO2 ZNF275 ANKRD34A NPAS3 CLCN5 ANLN ST3GAL3 SLC7A2 RRAGD PPP1R9A CHD7 LIMA1 PRKD3 SIPA1L2 BET1 CLN8 SNX9 NKAIN1 CLCN4 ZFP36L1 RICTOR FOXP2 ELAPOR2 IPO5 SMOC2 TNPO1 MAP4K4 INHBB SYNM CHAF1A TMEM170B DEPDC1 H3-3B ETV1 GOLM2 LYST DTNA FEZ2 CNTN2 MFN2 SH3BGRL2 CASZ1 PAG1 ELF5 PDK4 SATB1 AFF1 FGD4 NRIP1 IRF9 MON2 PRNP SNX25 PPP1R12B AGPAT4 PPM1M PIK3R3 DRD1 ELL2 LAMA3 SGMS2 ATXN7 CASK EGLN1 POU6F1 PHC3 CSNK1G1 TUT4 KDSR FHIP1A ARHGAP26 PTGFRN PPARA MXD1 DCLK1 DSC2 ABCA2 TGFB2 RET LOX ZDHHC22 RP2 CCNJ RAPGEF2 AK2 NFIB PAIP2B KIAA0513 EWSR1 MID1 KCTD15 WDFY4 BRD10 DDAH1 SH3TC2 MLLT6 STIMATE PPP1R15B CMPK1 TAF4B CERT1 MYO10 DCP2 CREB5 ARFGEF3 MED12L MYLK AFAP1L1

Column: JCMM-19-2874-s011.xls-Sheet1-GeneSymbol
Caption: Table S5 The details of the up‐regulated mRNAs in MCF‐7 cell compared with that in MDA‐MB‐231 cell  Click here for additional data file
Genes (550): ARHGAP40 FGF5 SPTLC3 TNFRSF10D NKX3-1 HLA-DQA1 ESAM CATSPER1 EVA1C S100A4 S100A6 IL11 CHST3 SCG5 CALB2 PXDC1 F3 CAVIN3 TMBIM1 PTPRM ANGPTL4 TBC1D25 ZNF608 CCL11 UCN2 ZNF215 P3H2 CCN1 FOXQ1 DENND2A ARSI JCAD HSD17B2 UAP1 XAGE1A C6orf132 CAV3 NAV1 TRAF1 CXCL2 CPA4 CTSZ EGFR XAGE5 LIX1L IFI16 CD274 PLAUR TGM2 AASS MT1H ANXA2 MXRA7 TSPAN5 FAM171A1 SYDE1 ME3 S100A5 CSF2RA CTSO MDFIC CAVIN2 OSMR CAV1 ST3GAL6 APBB1IP ETS1 SORBS2 CALD1 CYTH4 TTC33 STK33 ANTXR1 CD177 ADAMTS15 FYN RASGRF1 LAMB3 COL8A2 PEG10 ECM1 GALNT5 FABP3 PARVA MYL9 CD44 ASB2 BIRC3 DNAJB4 EBI3 BCAT1 SP140 PLAT NINJ2 APOBEC3F FOXF2 FCMR C3 TMEM171 AXL CXCL1 ANXA1 VEGFC PSG2 GPX8 CRAT GSTT2 SLC17A9 DMBT1 ROBO4 MT1E BTN3A2 SERPINE2 TTLL6 LAMB1 POPDC3 TNFRSF14 INPP1 TGFA APBB1 ZNF518B IL17RD F2RL2 CASP1 CD22 EVA1A HEG1 ARHGAP22 CRLF2 NAV2 CPOX COL13A1 GFAP ZNF717 S1PR1 CLGN CXCL8 GBP3 RTCA ABLIM1 SERPINB9 CTSS LIMCH1 PSMB8 LRRK1 TINAGL1 NLRP1 CLIP4 ANXA3 DUSP5 PTGES PXK EPG5 CASP3 MMP24 ROR1 MT1M MT1X NFE2L3 PDE4B PADI1 KLHL38 IGF2BP2 MILR1 IL34 PDLIM3 EVC DYRK4 ZFP82 PRKCA LOX ACSL4 APOBEC3G RNF217 COL16A1 NCEH1 NRG1 CFB ADAMTS16 RAB34 TRIP10 FHL2 CSF3 CAVIN1 ERAP1 VIPR1 CHST11 TRIM6 TAP2 HOXD1 ADTRP RRAD ZC4H2 MCTP1 SERINC2 BDNF ZEB1 NIBAN1 DAB2 SLC2A5 ACAT1 PLB1 GBP1 CCBE1 IRX1 TCEAL8 ODAPH SATB1 RAI14 FGFR1 SLC37A2 SLC17A5 FMNL2 TM4SF1 FXYD5 AGPS LAMC2 VIM ADAMTS12 HLA-DMA PLAC8 EXTL2 TMEM200B FAM78B PNMA2 CYBRD1 DUSP6 PHC2 SH3TC2 LOXL4 ZBTB18 LETM2 GSDME LGALS3BP GPR63 MID1 IRS2 AIM2 MELTF LBH G0S2 ANTXR2 RRAS2 MYLK IL15 XAF1 KCTD14 AP1S2 GNPDA2 PALM2AKAP2 TK2 SERPINA1 CLCN4 CD302 GAL3ST3 CAST IL32 SRGN CCN2 ECI2 IRAK2 GMPR GPX1 TNFRSF1B YOD1 APOL6 RASSF4 MFSD2A TUBA4A ACSL5 B4GALT6 SH3KBP1 ZNF655 ADAM8 PIK3C3 ANKRD29 ZC3H12C CARD6 EMP3 PYGL DOCK2 AKR1B1 FTL STEAP2 CCDC3 SDHAF3 GLRX ADAMTSL1 PHACTR1 CPNE8 WT1 C1RL SUN3 SAA2 P2RX5 HLA-A CFAP251 PPARGC1A GPX7 CD68 CNN3 GRB10 CD163L1 FOSL1 GLI2 BTN3A1 TXK CAV2 CSF1 CIITA SGCE NGF PPP1R15A CT83 SAMD9L IL1RN KCNQ5 SLC15A3 SAA4 ZSCAN18 SH3RF3 STEAP1 TNFSF10 ARHGAP31 HMGA2 CDA RASGRP3 RGS7 TNFSF12 PLIN2 PDGFC RECK ADCY7 FAM13A VCL PARP3 DPYD OSBPL3 SAA1 NRP2 CORO2B MT1B NFIX RAB11FIP5 ZKSCAN7 HLA-F SERPINE1 LY96 YIPF5 SPRY4 MSLN HDAC9 ISM1 DIAPH3 DIPK1A SOD2 FNDC4 PLS3 TIMP2 ENOX1 ANKRD1 LMO7 SP100 SH2B3 P3H1 NEXN PRSS3 PDE4A RPRML COXFA4L3 CD74 TNFAIP3 MAP3K7CL COL12A1 ATP8B3 FHOD3 CCDC82 LONRF3 TLCD5 MAGEC1 ATP6V0A4 ARMH4 SLC43A3 MMD RPP30 KIRREL1 PRR5L ZDHHC1 SH3GLB1 NT5E CTSW HLA-C CDC42EP3 GGT5 CPED1 RAB38 SLC35F2 PRKD3 SOAT1 PLAU CDCP1 DDX60 GEM ZEB2 GPNMB MSN CAPN2 GNAO1 PDCD1LG2 LAYN ARHGAP23 PROS1 ATL1 SLC35F3 SCN5A ALOX5AP MAEL AKT3 CCRL2 LCN2 GSTM2 RCN1 GSTA4 HYCC1 EMP1 PTX3 SERTAD2 APOBEC3C IQCJ-SCHIP1 CCNA1 MYL5 GSTP1 S100A2 MPP1 HYDIN TDRP ZFP37 TFPI2 CAMK2D IKBKE HNMT FAM114A1 CLIC6 HLA-DPB1 GNB4 EVI2B EDIL3 RAC2 ATP10D KRT34 FMNL1 EVI2A NDRG1 TBC1D4 GNA15 COL8A1 LTB FLRT2 CMTM7 CSF2 F2RL1 ADRB2 GPR161 COLGALT2 SRI CLIP2 DUSP7 PSG1 HLA-DPA1 RIN2 SERPINB8 TRIM22 CEMIP GJA3 DOCK9 LHFPL6 C11orf86 SLC1A3 IL1B ACOT9 TMEM255B TFCP2 FLNC DNHD1 GAS6 TCEAL9 PHYHD1 DYSF LAPTM5 PRDM8 MUC4 STAMBPL1 DSE NAV3 DUSP10 HLA-B TRIM34 ETV1 PYGO1 CTNNAL1 AGPAT4 ZNF439 SARDH ST3GAL3 AFAP1L1 FAM167A MTMR8 PTPRR STAC ADGRF5 SH3PXD2A SPMIP8 FBXO32 NXPE3 KLRC3 GBGT1 GCNT2 PNMA8A ADAMTSL4 IKBIP HLX OAS2 MXRA8 GNG11 CELF2 PODXL ANOS1 FAM135A LOXL2 C3orf18 ICAM1 CST7 SLFN12 GNAI1 WNK3 HVCN1 SNTB1 CYP27A1 IFI27 KDSR TGFBR3 CCDC80 SERPINB2 APOBEC3D TBC1D1 HPCAL1 ITGA3 PMAIP1 ZNF569 SHC3
